Paper: PMC6126087
Gene lists read by software from the paper's tables and supplementary files (Rummagene). Names were converted to human gene symbols, whatever the organism studied; row order is not kept.

Column: JIR2018-7569809.nxml--Name
Caption: primers, and 3.2 μL of ddH2O. PCR primers of related genes were shown in **Table 2**  Primer sequencesIL-1βIL-18NLRP3CARD8AHRT-betGATA-3RORCFoxp3GAPDH
Genes (8): CARD8, AHR, GAPDH, IL18, RORC, IL1B, TBX21, NLRP3
